Paper: PMC11594232
Gene lists read by software from the paper's tables and supplementary files (Rummagene). Names were converted to human gene symbols, whatever the organism studied; row order is not kept.

Column: ijms-25-11924.nxml-Table_1-Protein; ijms-25-11924.nxml-Table_2-Protein
Genes (10): PDX1, OTX2, SOX2, TP63, VEGFA, FOXA2, NANOG, SOX17, GSC, AFP
